Paper: PMC4533780
Source: Rummagene, which extracts columns of genes from supplementary tables. Genes are given as human symbols even where the study used another organism, and not in the table's order.

Column: ijmm-36-03-0607.pdf-1-A2M
Genes (64): ANPEP ARHGAP24 ODAD2 ADAM10 ARHGEF10 ARID1A ATP2B1 ARID1B ATAD5 AMY2A ARHGAP20 ANKRD28 ARPP21 ALPK2 AEBP1 APOB APBA2 ASIC2 ARHGAP11A ANK3 APCDD1 ANAPC7 ASPN ACACA ATP2B3 ALDH6A1 AP4E1 AKAP4 ARID5B ATF7IP ASB2 ANKFY1 ARHGEF5 APOL1 ATL2 ACSBG2 ARHGEF6 AMY2B ADAM19 ANTXRL ADCY8 AQP5 ASCL5 AP2B1 ANKRD44 ANKRD7 ADAM30 ALKBH8 ACACB ACAN ADCY9 AGAP1 AGBL2 ANKFN1 AFF2 CATSPERT ATF7IP2 ANTXR1 ATP2B4 AMBRA1 ARMC3 APC ANKRD17 LMTK1

Column: ijmm-36-03-0607.pdf-1-ATP6V1C1
Genes (62): IHO1 BNIP3L BOC CDKL5 BTAF1 BTBD3 BTG4 BIN2 BRIP1 CASZ1 C18orf63 CCDC144A CACNA1F KNL1 BRCA2 CELSR3 STPG4 CD63 CACNA1A CEACAM5 CCDC39 CCDC18 CFAP20DC C1QL2 BTBD1 TSLIG2 C1QL3 BCAS1 CACNA1S C7 CDH9 CCDC88A CCNT1 CATSPERD CACNA1H ADGRB2 CALHM1 CDON FAAP20 CEP350 CD9 BAG6 CACNA1D CEMIP BTBD2 CACHD1 CCKAR CCDC73 BIRC6 BAG5 CACNA1C CDHR1 CARF CERS2 BOD1L1 CASS4 CDC14A C1QB BCAS3 CENPC C3 BMPR2

Column: ijmm-36-03-0607.pdf-1-CES2
Genes (63): COBL CFAP45 CYP1A1 CKAP2L CLEC6A CUL1 DLGAP5 DMXL2 CNOT10 DMKN CPEB4 CPS1 CFTR CNOT2 CXCL12 CUL3 CHFR CHRNB1 DIDO1 CNOT6 DDX4 CYP19A1 CLEC10A DCAF6 CYSLTR2 CNST DDR2 DMD COL24A1 CHSY1 CPNE9 DHX38 CSMD2 CHRM2 CLTC COBLL1 CNOT6L CHRM3 CFAP54 DDX59 DDX42 DIAPH1 DCN CPM DCAF7 CHEK2 CHD7 CRTAC1 CLCA4 CHRND CGRRF1 CLMN CPXM2 DCBLD1 CSTF3 CLCA2 COL6A5 DDIAS CLCA1 COX19 COL6A2 COIL CHAD

Column: ijmm-36-03-0607.pdf-1-DNAH1
Genes (64): FBXL5 DZIP1 DSCAM FSHR DNM1L ELAVL2 FCGR2C DNMT3A FLII FCN1 FBXO5 FLRT3 EPRS1 EOMES DUSP10 DOCK4 FKBP7 FAM117B FBXW7 EPCAM ECM2 FLRT1 EPYC DNAL4 FCGR2A DYRK4 DNTTIP2 EFNB2 FGB FRS3 FAM171B FANCI FAT2 FAT3 FCRL4 FNDC5 F5 DIPK1C EPPIN FBXO27 EPPIN-WFDC6 FAT4 DSPP RIPOR2 HYCC1 DYNC1I1 DNAH6 DNAJB11 FNDC4 TASOR2 FBXO38 EIF2A FEZ1 DYNC1H1 ELF1 EVI2A DYNC1I2 DUSP21 FCGR2B FBXO48 FAM193A DRD1 FBXO39 EYA1

Column: ijmm-36-03-0607.pdf-1-FSIP2
Genes (63): ADGRG4 KDM3A HLTF GBP6 GKN1 GIN1 JAK2 HNRNPL INTS12 IPMK HERPUD1 GDPD1 G3BP1 HERPUD2 HASPIN GGA3 IL23R GK HRG IRAK3 GABBR1 HMCN1 GIT2 KCNH4 HLA-DPA1 GJA9 ADGRG2 HSD3B1 ICE1 ITGAV GP1BA KDM6B HCFC2 GOLPH3 ISLR2 HACL1 HERC6 IL9R ITK GNPAT GTF2I ING3 H2AP KDM6A GPR82 HECTD4 GCLC ITGB1BP1 GNAZ JMJD1C IGDCC3 KCNH8 GGA1 KCNA3 IL1RAP HSPG2 JMY IRS2 GPATCH2 ADGRG6 FSTL3 HAVCR1 HNRNPUL1

Column: ijmm-36-03-0607.pdf-1-KHDRBS2
Genes (59): LRRC30 LAMC2 KIAA1217 KMT2A KIAA1210 KLF17 LRRC71 LRRC57 KIAA1671 LRRC37A LRRC38 LRPPRC LRTOMT LEMD3 LRP4 LITAF LRP6 LIMS2 BTBD8 LRRC72 LRP5 LRFN5 KLHL30 LRRN1 LRIG3 KIAA1549L KNG1 LRRN2 LINGO2 KIF21A MINAR2 LAMP2 LGR6 LTF LRRC70 LRP2 LARP4 KIAA1586 LAMA3 LRRC8B KIDINS220 KIF16B LGI1 KIF3C LRFN2 LAMB4 LRRC69 KIAA0232 ADGRL2 LRIG1 LRIG2 LRP1B LRRC37A3 KMT2E KLHL3 LGI3 SANBR LRRC37A2 KIF1A

Column: ijmm-36-03-0607.pdf-1-LY75
Genes (64): MTUS2 MYO9B MAML2 NEURL4 NEDD1 MUC4 MIS18BP1 MUC19 MYO10 MIB1 MYO1B MBD5 MON2 MGAM NIPA2 MYO1E NOS2 MID1 NNT NKX2-5 MARCHF1 NCOA3 MYO1F MXRA5 NOD1 MYO6 MTTP NGLY1 MYOM1 NFATC1 MLLT3 NCOA1 MITF MTBP LYST NCKAP1 N4BP2 MYRF MTERF1 MTCH1 MUC3A MAP7 MYO1A NCAPH2 MTNR1A MDGA2 MEX3B MGAT2 MAPRE2 NBR1 MALT1 NECAB3 MAPK8IP2 MTG2 MYO19 MT-ND4 MASP1 MARCHF6 MYO9A MGAM2 NBN MED1 NCAM2 MYT1L

Column: ijmm-36-03-0607.pdf-2-NOTCH1
Genes (42): OIT3 PHACTR1 OR4A5 OSCP1 PAN3 PGBD2 PARG PHF2 PEAK1 NSUN7 NT5E PIK3CB PFKFB2 PCDHGA3 PCDHAC2 OMG OR8G5 PARP2 OVGP1 OBSL1 NR1D1 P2RY10 PJA1 PCDH7 NRP1 PARP3 OTOG NPY1R PEG10 PAWR OR4C16 OGG1 NRK PDE3A NUP54 OLFM4 NTRK3 NPNT PCSK2 PIK3R1 PJA2 TENT4B

Column: ijmm-36-03-0607.pdf-2-PKDREJ
Genes (44): PYGO1 PPP3CB PPP1R9A PSMF1 PRDM2 RBM12 PRDM12 PPP3CC RAB3GAP1 RAPGEF2 RBMS1 PRELP POGZ PMS1 R3HDM2 PPP1R13B PPP1R3A PXDNL PUM1 PKHD1L1 PXMP4 RBM27 QSER1 PKP1 PNLIPRP1 PREX1 PPP1R42 PXDN PTPRD PLPP3 PRF1 PRL RANBP17 PLS1 PTPRQ PSMD1 PPP1R7 PPP1R36 PKD1L3 PTPRB PSMD3 PLEKHG3 PZP RBM28

Column: ijmm-36-03-0607.pdf-2-RDH10
Genes (44): SEC16A ROBO2 RYR3 S100PBP RGL1 SHOC2 SHCBP1L RELA SH3D19 SLC26A9 RPGR SIX1 SIN3A RNF103 RNF19A RNF216 REG4 SEC24B RNF139 SCARB1 SCRN3 RNF2 SDAD1 RMI1 SI SGO2 SCP2 SLC18A1 SIN3B SH3BP5 SALL4 RNF157 RNF128 RLF SEZ6L2 RP1 RNF180 RUSC1 SHANK1 SH3GLB1 RNF220 SIPA1L1 RNF213 RYR2

Column: ijmm-36-03-0607.pdf-2-SLC2A12
Genes (44): STK32A STAB2 SNCAIP SULF1 STAU2 STK32B SPTBN4 SLITRK3 STMN3 SPECC1 SLITRK6 SPRY1 SLITRK2 SPATA16 SLITRK4 SNRPA1 SRPRB SPDYA SLITRK5 SON SLC6A11 STMN2 SMARCA4 STMN4 SLIT2 SMG1 SMARCA2 SLIT3 SLC6A8 SLCO3A1 SLITRK1 SLC35A4 SUMO4 SLIT1 SPSB1 SLC6A4 SOWAHD SSH1 SNED1 SOCS4 SP4 STMN1 SNAP91 SULF2

Column: ijmm-36-03-0607.pdf-2-SUSD1
Genes (43): TMEM106B TBC1D3C TCHHL1 THRAP3 TM4SF18 SYNPO2 TMCO2 TESK1 TECTA TEC TCN1 TBR1 TKT TLR10 THSD7B TAB3 TCTN2 SPMAP2 MACO1 TLR2 TBC1D3F TENM4 SYCP1 TLR3 TAX1BP1 TEX2 TBC1D3B TBC1D3K TEX15 TBC1D3L CEMIP2 TAS2R38 TENM3 TAB2 TEKT1 TBC1D5 TBC1D3 TMEM178B TMCO1 SUZ12 TBC1D3H TANGO2 TINAGL1

Column: ijmm-36-03-0607.pdf-2-TMEM259
Genes (41): TRIP12 TNRC6A TXNL4A TSEN2 TMPRSS11A TNRC6B TTC1 UBE4A TXNIP UBE2Q2 TMOD1 TRPM6 URB2 USP26 USP12 TMPRSS11D TRAPPC12 TSPYL2 UBAC1 TSHZ3 UBXN7 TPGS1 USP34 USP13 USP31 ULK4 TOX3 USP11 TXLNG TSPAN17 TRPM7 TSPAN5 TTLL5 TTC8 TPRKB USO1 TSC22D3 TMPRSS15 USP32 TTLL4 UTRN

Column: ijmm-36-03-0607.pdf-2-UTY
Genes (39): ZFP1 VPS4A WDR48 ZNF804A ZBTB10 ZAN ZNF518A ZZZ3 ZC3HAV1 ZMIZ2 ZFYVE28 VEZF1 ZNRF3 ZFPM2 VEPH1 ZNF347 ZMYM6 XIRP2 ZPLD1 ZNF132 ZFYVE1 VPS45 VPS13A VGLL4 WDR13 WFDC6 ZBTB6 YAE1 TUT4 ZZEF1 ZNF23 ZIC4 ZNF451 ZNF236 ZXDB WDR17 ZXDA ZFAND3 VN1R2
